Source: Rummagene, which extracts columns of genes from supplementary tables. Genes are given as human symbols even where the study used another organism, and not in the table's order.

Genes (15): AXIN1 BRCA1 CCND3 CCNE1 CTNNB1 DVL1 EGFR INSR JAK2 PIAS1 PIK3R1 RBL1 TGFBR1 TSC2 ZFYVE9
Column: main.nxml--Scaffold
Caption: EGF/MAPK cascades, indicating that endosomal crosstalk via these scaffolds can have important systems-level effects (**Table 1**)  Selected examples of predicted endosomal scaffolds and their crosstalking protein partnersNameRTKSMAD2SMAD7TGFHDAC1E2F4CDKN1BNOTCH, WNTVAVABLCTNNBTGF, RTK, JAK/STATMYL

Genes (8): CDKN1B CTNNB1 E2F4 HDAC1 PML SMAD2 SMAD7 VAV1
Column: main.nxml--Scaffold_partner_protein_2

Genes (8): APPL1 EEA1 GRB10 GRB14 SNX17 SNX6 WDFY2 ZFYVE9
Column: mmc1.xls-Suppl_Table_1a-Membrane_binding_properties_of_endosomal_scaffolds

Genes (79): ARR3 ARRB1 ARRB2 AXIN1 BCAR1 BLNK CAV1 CCNE1 CD19 CD2AP CDKN1C CNKSR1 CRK DAB1 DLG4 DOK1 DOK2 DOK4 DTX1 EFNA1 EPS15 FRS2 FRS3 GAB1 GJA1 GRAP GRAP2 GRB10 GRB14 GRB2 GRB7 HGS HTT IRS1 IRS2 IRS4 JAG2 KIDINS220 KRT18 LAMTOR3 LAT LAX1 LCP2 MAPK8IP3 NCK1 NCKIPSD NEDD9 NF2 NHERF1 PAG1 PIK3R1 PPP2R5B PRKAR1A PRKAR2A PXN SH2B1 SH2B2 SH2B3 SH3BP2 SH3GL2 SHB SHC1 SHC2 SHC3 SIT1 SKAP1 SNX6 SOCS1 SOCS7 SORBS1 SPRY2 SQSTM1 STAM SUFU TRADD TRAF2 YWHAB YWHAG ZFYVE9
Column: mmc1.xls-Suppl_Table_1c-Protein-protein_interactions_between_endosomal_scaffolds_and_their_partner_proteins

Genes (235): ABL1 ABL2 ACTN2 ADAM10 ADAM12 AKT3 AP2A2 ARAF ARRB1 ARRB2 AXIN1 BCAR1 BCL2 BCL2L1 BDNF BMP4 BMPR1A BMPR1B BRAF BRCA1 BTRC CASP3 CBL CCND1 CCND3 CCR5 CD247 CD40 CDC42 CDKN1B CHUK CLTA CNTFR CRK CRKL CSF1R CSF2RB CSF3R CSK CSNK1E CSNK2A2 CTNNB1 CUL1 CUL4A CXCR4 DLL1 DTX3 DVL1 DVL2 EGF EGFR ELK1 ELOC EPN1 EPOR ERBB2 ERBB4 FASLG FGF1 FGR FLNB FLT1 FLT4 FYN GHR GLI1 GNAQ GNB1 GNB5 GRIN1 GRIN2A GRIN2B GRIN2D GRK2 GSK3A GSK3B HCK HRAS IFNAR1 IFNAR2 IFNGR1 IKBKB IKBKG IL12B IL15RA IL1B IL1R1 IL1RAP IL2 IL23A IL23R IL2RA IL2RB IL2RG IL4R IL6R IL6ST IL7R IL9R INPP5D INS INSR IRAK1 IRS1 ITGB2 JAG1 JAK1 JAK2 JAK3 KDR KIDINS220 KIT L1CAM LCK LIFR LRP6 LTBR MAP2K1 MAP2K4 MAP3K11 MAP3K14 MAP3K2 MAP3K3 MAP3K7 MAP4K1 MAP4K2 MAPK1 MAPK3 MAPK8 MAPK8IP2 MAPK9 MAPKAPK2 MSN MTOR NCK1 NCK2 NFKBIA NGF NGFR NOTCH1 NOTCH3 NOTCH4 NTRK1 NTRK2 PAK2 PAK3 PDGFRA PDK1 PIAS1 PIK3CA PIK3CG PIK3R1 PIK3R2 PLCB2 PPM1A PPP2CA PPP2R1B PPP2R5A PRKACA PRKCA PRKCD PRKCE PRKCG PRKCH PRKCI PRKCQ PRKCZ PRKN PRLR PTK2B PTPN1 PTPN11 PTPN6 PTPRC PTPRF RAC1 RAC2 RAF1 RAP1A RASA1 RBL1 RBPJ RBX1 RELA RIPK2 RPS6KA1 RPS6KB1 RRAS RRAS2 SH2D1A SHC1 SMAD2 SMAD4 SMAD6 SMAD7 SMURF2 SOCS3 SOS1 SOS2 SP1 SRC STAT1 STAT3 STAT5B STAT6 STMN1 SYK TAB1 TGFBR1 TIAM1 TNF TNFRSF10A TNFRSF11A TNFRSF14 TNFRSF1A TNFRSF9 TNFSF4 TRAF2 TRAF6 TSC2 TXK TYK2 UBE2K VAV1 VAV2 WAS WASL WNT3A YWHAB YWHAE YWHAH YWHAQ YWHAZ ZHX2 ZMYND10
Column: mmc1.xls-Suppl_Table_1c-Unnamed_2

Genes (252): ABL1 ACTN2 ADAM10 AP2M1 ARAF ARHGEF7 ARRB1 BAD BCAR1 BCL2 BCL2L1 BEX3 BIRC2 BIRC3 BMP4 BMPR1B BMPR2 BRAF BRCA1 CASP1 CASP3 CBL CCL14 CCND1 CCND3 CCR5 CD247 CD40 CDC42 CDH5 CDKN1B CHUK CLTA CLTC CNTFR CRK CRKL CSF1 CSF1R CSF2RA CSF2RB CSF3R CSK CSNK1A1 CSNK1D CSNK2A1 CSNK2A2 CTNNB1 CTNND1 CUL1 CUL3 CXCR4 DDB1 DLL1 DLL4 DTX2 DVL1 DVL2 DVL3 E2F4 EDAR EGF EGFR ELK1 EPN1 EPOR EPS15L1 ERBB2 ERBB3 ERBB4 EZR FBXW7 FGFR3 FGR FLT1 FLT3 FLT4 FOXO1 FOXO3 FRS2 FYN FZD1 GAB1 GHR GLI2 GNA13 GNAQ GNG2 GNGT1 GRIN1 GRIN2A GRIN2B GRK2 GSK3B HCK HDAC1 HRAS HSPA5 IFNAR1 IFNAR2 IFNG IKBKB IKBKG IL10RA IL12A IL12B IL12RB2 IL1R1 IL1RAP IL21R IL23A IL2RA IL2RB IL2RG IL3RA IL4R IL5RA IL6ST IL7R INS INSR IRAK1 IRS1 ITGA4 ITGAM ITGB2 JAG1 JAK1 JAK2 JAK3 KDR KIDINS220 KIT KITLG KRAS LCK LEF1 LIPE MAP2K1 MAP2K2 MAP2K4 MAP3K1 MAP3K11 MAP3K14 MAP3K3 MAP3K5 MAP3K7 MAP4K1 MAPK1 MAPK10 MAPK14 MAPK3 MAPK7 MAPK8 MAPK8IP1 MAPK8IP2 MPL MTOR NCK1 NCK2 NGF NGFR NOTCH1 NOTCH3 NTRK1 NTRK2 NTRK3 NUMB PAG1 PAK2 PARD3 PDGFRA PDK1 PIAS4 PIK3CA PIK3CB PIK3CG PIK3R1 PIK3R2 PML PPP2CA PPP2R5B PRKACA PRKAR1B PRKCA PRKCB PRKCD PRKCE PRKCG PRKCI PRKCZ PTK2B PTPN1 PTPN11 PTPN6 PTPRF RAF1 RAP1A RASA1 RBL1 RIPK2 RPS6KA1 RPS6KB1 SH2D1A SHC1 SMAD2 SMAD4 SMAD7 SMURF1 SMURF2 SOCS3 SOS1 SOS2 SPRY4 SRC STAT1 STAT3 STAT5B STAT6 STK3 STMN1 SUFU SYK TGFB1 TGFBR1 TNFRSF11A TNFRSF13B TNFRSF19 TNFRSF1A TNFRSF1B TNFRSF25 TNFRSF4 TNFSF14 TNFSF9 TRAF2 TRAF6 TSC2 TYK2 UBE2D2 UBE2E1 VAV1 VAV2 VAV3 VEGFC VEGFD WAS YWHAB YWHAE YWHAH YWHAQ YWHAZ ZHX2
Column: mmc1.xls-Suppl_Table_1c-Unnamed_5

Genes (72): AKAP9 APPL1 ARR3 ARRB1 ARRB2 AXIN1 BCAR1 BLNK CAV1 CCNA2 CCNE1 CD2AP CDKN1C CRK DAB1 DLG4 DOK2 DOK4 EEA1 EFNA1 EPS15 FRS2 FRS3 GAB1 GAP43 GRAP GRAP2 GRB10 GRB14 GRB2 GRB7 HTT IRS1 IRS2 IRS4 JAG2 KIDINS220 KRT18 LAMTOR3 LAT LCP2 MAPK8IP3 NCK1 NEDD9 NF2 NHERF1 NPHS1 PIK3R1 PPP2R5B PRKAR2A PXN SH2B2 SH2B3 SH3GL2 SHB SHC1 SHC2 SHC3 SNX17 SNX6 SOCS1 SPRY2 SQSTM1 STAM SUFU TRADD TRAF2 TRIP6 WDFY2 YWHAB YWHAG ZFYVE9
Column: mmc2.xls-Suppl_Table_2a-Details_of_the_endosomal_scaffolds_capable_to_organize_cross-talks_between_different_pathways

Genes (53): ARR3 ARRB1 ARRB2 AXIN1 BCAR1 BLNK CAV1 CCNE1 CD2AP CDKN1C CRK DAB1 DLG4 DOK1 DOK2 EPS15 FRS2 GAB1 GJA1 GRAP GRAP2 GRB10 GRB2 HTT IRS1 IRS2 KIDINS220 KRT18 LAT LCP2 NCK1 NCKIPSD NF2 NHERF1 PAG1 PIK3R1 PRKAR2A PXN SH2B1 SH2B2 SH2B3 SHB SHC1 SHC2 SHC3 SKAP1 SOCS1 SQSTM1 TRADD TRAF2 YWHAB YWHAG ZFYVE9
Column: mmc2.xls-Suppl_Table_2b-Selected_protein_interactions_between_endosomal_scaffolds_and_their_partner_proteins_which_function_in_different_pathways

Genes (84): ABL1 AP2A2 AP2M1 ARRB1 ARRB2 BCAR1 BRCA1 CCND3 CD247 CD40 CDKN1B CSF1R CSF2RB CSF3R CSNK1D CSNK2A1 CSNK2A2 CTNNB1 DVL1 EGFR ERBB2 FGR FLNB FLT1 GSK3A HCK IL2RB IL6R IL6ST IL7R INPP5D INSR IRAK1 IRS1 JAK1 JAK2 KDR KIT LTBR MAP3K14 MAP3K2 MAPK14 NFKBIA NGFR NTRK1 PAK2 PARD3 PDK1 PIAS1 PPM1A PPP2R5A PRKCD PRKCE PRKCH PRKCQ PRKCZ PRLR PTK2B PTPN1 PTPN6 PTPRC PTPRF RBL1 RPS6KB1 SMAD4 SMURF2 SP1 SRC STAT1 STAT3 SYK TGFBR1 TIAM1 TNFRSF11A TNFRSF25 TRAF2 TRAF6 TSC2 TYK2 WAS WASL YWHAB YWHAQ YWHAZ
Column: mmc2.xls-Suppl_Table_2b-Unnamed_2

Genes (90): ABL1 ARHGEF7 BIRC2 BIRC3 BMPR1B BRCA1 CASP1 CASP3 CCND1 CCND3 CD247 CD40 CDH5 CDKN1B CHUK CSF1R CSF2RB CSF3R CSNK2A1 CSNK2A2 CTNNB1 CTNND1 DVL2 E2F4 EDAR EGFR EPOR ERBB3 EZR FGFR3 FGR FLT1 FLT3 FOXO1 FYN GRIN2A GRIN2B GRK2 HCK HDAC1 IKBKG IL2RB IL4R IL6ST INSR IRS1 JAK1 JAK2 JAK3 KDR KIT LCK MAP3K7 MAP4K1 NCK1 NGF NGFR NTRK1 NUMB PDK1 PML PPP2CA PRKAR1B PRKCA PRKCD PRKCG PRKCI PRKCZ PTK2B PTPN1 PTPN6 RASA1 RIPK2 SMAD2 SMAD7 SMURF1 SRC STAT5B SYK TNFRSF11A TNFRSF13B TNFRSF19 TRAF2 TRAF6 VAV1 VAV3 YWHAE YWHAH YWHAQ YWHAZ
Column: mmc2.xls-Suppl_Table_2b-Unnamed_5

Paper: PMC3430897
